Paper: PMC4050725
Source: Rummagene, which extracts columns of genes from supplementary tables. Genes are given as human symbols even where the study used another organism, and not in the table's order.

Column: JCB_201402114.nxml--Gene_name
Caption: to add multiple ADP-ribose units whereas nine are predicted to only add single units (**Table 1**)  Activities and localization of PARPsARTD1ARTD2ARTD3ARTD4ARTD5, TNKSARTD6, TNKS2ARTD17ARTD14, tiPARPARTD16ARTD9, BAL1ARTD10ARTD11ARTD12, ZC3HDC1ARTD13, ZC3HAV1, ZAPARTD8, BAL2, CoaSt6ARTD7, BAL3ARTD15
Genes (10): PARP1, PARP14, PARP15, PARP16, PARP2, PARP4, PARP6, PARP9, TNKS, TNKS2

Column: JCB_201402114.nxml--Alternative_name
Genes (9): PARP1, PARP10, PARP11, PARP16, PARP2, PARP3, PARP4, PARP6, PARP8

Column: supp_jcb.201402114_JCB_201402114_TableS1.xlsx-Data_Details-Unnamed_0; supp_jcb.201402114_JCB_201402114_TableS1.xlsx-List_of_analyzed_proteins-Hans_2012; supp_jcb.201402114_JCB_201402114_TableS2.xlsx-List_of_Analyzed_Proteins-Hans_2012
Caption: Supplemental Material
Genes (164): ACTB, ACTBL2, ACTR2, ACTR3, ALYREF, ANKRD17, ANXA7, ARFGAP1, BTF3, CAPRIN1, CLTC, DDX1, DDX17, DDX21, DDX3X, DDX5, DDX6, DHX30, DHX9, EEF1B2, EEF1D, EEF2, EIF3A, EIF3D, EIF3E, EIF3F, EIF3H, EIF4B, EIF5B, ELAVL1, EWSR1, FAU, FUBP3, FXR1, G3BP1, G3BP2, H1-10, HNRNPA0, HNRNPA2B1, HNRNPAB, HNRNPD, HNRNPDL, HNRNPF, HNRNPH1, HNRNPH2, HNRNPM, HNRNPU, HSP90AB1, HSPA5, HSPA8, HSPB1, IGF2BP2, ILF2, ISOC1, JUP, KHDRBS1, KHSRP, LACTB, LIG3, LRRC59, MAGEB2, MATR3, MRPS27, MYH9, MYO1B, NPM1, NUDT21, NUP214, PABPC1, PABPC4, PARP1, PCBP1, PLEC, POLR2A, POLR2B, PRPF19, PTBP1, PURA, RACK1, RBMX, RNMT, RPL10, RPL10A, RPL11, RPL12, RPL15, RPL17, RPL18, RPL19, RPL22, RPL23, RPL24, RPL26, RPL27, RPL27A, RPL30, RPL31, RPL34, RPL35A, RPL36, RPL4, RPL5, RPL6, RPL7A, RPL8, RPL9, RPLP0, RPLP1, RPLP2, RPS10, RPS11, RPS12, RPS13, RPS14, RPS15, RPS15A, RPS16, RPS17, RPS19, RPS20, RPS23, RPS24, RPS25, RPS26, RPS27L, RPS3, RPS3A, RPS4X, RPS6, RPS7, RPS8, RTCB, RTRAF, SERBP1, SF1, SLC25A5, SMG6, SND1, SNRPD1, SNRPD3, SRPK1, SRSF5, STAU1, SUPT16H, SYNCRIP, TAF15, TFG, THRAP3, TIAL1, TMPO, TOP1, TOP2A, TOP2B, TSLIG3A, TUBB, U2AF2, UBAP2, UPF1, USP10, VIM, XRCC5, YBX1, YTHDF1, YTHDF2

Column: supp_jcb.201402114_JCB_201402114_TableS1.xlsx-List_of_analyzed_proteins-Gagne_2008
Caption: Supplemental Material
Genes (334): ABCB1, ACACA, AFG3L2, AIFM1, ALDH18A1, AP2A1, AP2A2, AP2B1, AP2M1, ARCN1, ARL1, ARPC4, ASCC3, ATP1A1, ATP2A2, ATP5F1A, ATP5F1C, ATP5PO, CAD, CAND1, CAPRIN1, CAVIN1, CCAR2, CCT3, CCT4, CDH6, CDK1, CFL1, CKAP4, COLGALT1, COPA, COPB1, COPG1, CTNNA1, CTPS1, CYFIP1, DAP3, DARS1, DDB1, DDOST, DDX1, DDX10, DDX17, DDX21, DDX39A, DDX3X, DDX3Y, DDX5, DDX56, DDX6, DEPDC7, DHX15, DHX30, DHX36, DHX37, DHX9, DNAJA1, DNAJB11, DNAJC10, DNAJC13, DRG1, DYNC1H1, ECPAS, EEF1A1, EEF1A2, EEF1D, EEF1G, EEF2, EFTUD2, EIF2S1, EIF2S2, EIF2S3, EIF3A, EIF3C, EIF3CL, EIF3E, EIF3F, EIF3L, EIF4A1, EIF4A3, ELAVL1, EPHA2, EPPK1, EPRS1, ERC1, ETF1, FARSB, FLNA, FLNB, GCN1, GFPT1, GLDC, GLUD1, GSTP1, H1-10, H1-2, H1-3, H2BC12, H2BC13, H3-3A, H3-3B, HADHA, HDLBP, HIP1R, HK1, HKDC1, HNRNPA3, HNRNPC, HNRNPDL, HNRNPF, HNRNPH1, HNRNPH2, HNRNPK, HNRNPL, HNRNPM, HNRNPR, HNRNPU, HSD17B12, HSD17B2, HSPH1, IARS1, IGF2BP2, IGF2BP3, ILF2, ILF3, IMMT, IMPDH2, IQGAP1, KHDRBS1, KIF2A, KPNB1, LARS1, LASP1, LGALS7, LGALS7B, LMNA, LONP1, LRRC47, LRRC59, MACROH2A1, MAPK1, MATR3, MC1R, MCM3, MCM4, MCM5, MCM7, ME2, MOV10, MRPL11, MRPL13, MRPL39, MRPL46, MRPS22, MRPS23, MRTO4, MSH2, MSH6, MTHFD1, MTHFD1L, MTREX, MYL12B, MYL6, MYO1B, MYO1C, NACA, NCKAP1, NDUFS1, NDUFS3, NDUFV2, NLRX1, NONO, NOP2, NXF1, OPA1, OXNAD1, PA2G4, PABPC1, PAICS, PAM16, PCBP1, PCBP2, PDHB, PFKL, PFKM, PHB1, PHB2, PHLDB1, PIK3C2A, PKP1, PLEC, PLOD3, POLR2B, PRKDC, PRPF19, PSMD3, PURA, PYCR3, PYGB, RAB13, RAB5C, RACK1, RALY, RARS1, RBMX, RDX, RFC4, RIN1, RPL10, RPL10A, RPL11, RPL12, RPL13, RPL13A, RPL14, RPL17, RPL18, RPL18A, RPL19, RPL22, RPL23, RPL23A, RPL24, RPL26, RPL27, RPL28, RPL3, RPL30, RPL31, RPL34, RPL35, RPL35A, RPL36A, RPL4, RPL5, RPL6, RPL7, RPL8, RPL9, RPLP0, RPLP1, RPS10, RPS11, RPS13, RPS14, RPS15, RPS15A, RPS16, RPS17, RPS19, RPS2, RPS23, RPS24, RPS25, RPS27A, RPS3, RPS3A, RPS4X, RPS4Y2, RPS5, RPS6, RPS8, RPS9, RPSA, RPSA2, RTCB, RUVBL2, S100A8, S100A9, SEC24C, SERBP1, SF3B1, SF3B3, SFN, SFPQ, SKIC3, SLC25A1, SLC25A11, SLC25A13, SLC25A3, SLC25A5, SLC25A6, SMARCA1, SMARCA5, SMC2, SMC3, SMC4, SND1, SNRNP200, SNRPA, SNRPA1, SNRPD2, SNRPD3, SNRPE, SNRPN, SNURF, SPTAN1, SPTBN1, SRP14, SRRT, SRSF1, SRSF3, STIM1, SUB1, SUPT16H, SYNCRIP, TCP1, TFB1M, TGM3, TLN1, TOP2B, TRA2A, TRIM25, TRIM28, TSR1, TTLL3, TUBA4A, TUBB3, TUBB4B, TUBB6, TUFM, TXNDC12, UBA52, UBB, UBC, UCKL1, UNC45A, UPF1, UQCRC2, VDAC3, WASHC5, XRCC5, YBX3, YWHAQ

Column: supp_jcb.201402114_JCB_201402114_TableS1.xlsx-List_of_analyzed_proteins-Jungmichel_2013
Caption: Supplemental Material
Genes (195): AASDHPPT, ABI1, ALYREF, ARF3, ARF4, ARMC10, ARMCX3, AZGP1, BAIAP2, BCAP31, BCLAF1, CAPRIN1, CASP14, CDC42EP1, CETN2, CHD1L, CHFR, CKAP4, CLPB, DEK, DHRS2, DLAT, DTX1, DTX2, EDIL3, EEF1A2, EEF2, ELOB, ENAH, ENO1, EXD2, FAR1, FBH1, FSCN1, FUS, FXR1, G3BP1, G3BP2, GALNT16, GALNT2, GSTA4, GSTM1, GSTM2, H1-0, H1-10, H1-2, H2AC11, H2AZ1, H2BC11, H3C1, H4C1, HACD3, HDAC2, HLTF, HMGA1, HNRNPA1, HNRNPA2B1, HNRNPA3, HNRNPC, HNRNPL, HNRNPM, HNRNPU, HYLS1, ILF3, IMPDH2, JUP, KPNA2, KPNA3, KRT18, LANCL1, LBR, LCN1, LEMD2, LIG3, LMNA, LRRC59, LSM14A, MAP4, MATR3, MGAT2, MRPL17, MYH14, MYH9, MYL12B, MYL6, NGEF, NME1-NME2, NOP56, NPM1, NUCLEOLIN, NUDT21, NXF1, OCIAD2, PARP1, PARP2, PIP5K1A, PLRG1, PNKP, POLDIP3, PPIB, PPIL2, PYGM, RAB13, RAB35, RAC1, RAD23B, RALA, RBM25, RBM3, RBM7, RBX1, RPA1, RPA2, RPA3, RPL10, RPL10A, RPL11, RPL12, RPL14, RPL15, RPL18, RPL18A, RPL23, RPL23A, RPL26, RPL27, RPL27A, RPL3, RPL30, RPL31, RPL36A, RPL5, RPL7, RPL7A, RPL8, RPLP0, RPLP1, RPS11, RPS12, RPS13, RPS14, RPS15A, RPS16, RPS17, RPS18, RPS19, RPS2, RPS20, RPS23, RPS24, RPS25, RPS27A, RPS29, RPS4X, RPS5, RPS7, RPS8, RPS9, RUNX1, SACK1D, SERPINB3, SFN, SHOC1, SKP1, SLC25A3, SMARCAL1, SNX8, SRSF3, SSBP1, SSRP1, SUPT16H, SYNE1, SYNPO, TAF15, TAGLN2, TDP1, THRAP3, TMED10, TMED2, TMPO, TOMM20, TOMM70, UGGT1, VAPA, VDAC1, VPS45, VSIG8, WRN, XPC, XRCC1, XRCC5, XRCC6, YWHAQ, ZC3H14, ZNRD2

Column: supp_jcb.201402114_JCB_201402114_TableS1.xlsx-List_of_analyzed_proteins-Zhang_2013
Caption: Supplemental Material
Genes (308): A2M, ACTB, ACTBL2, AHCY, AHDC1, ALDOC, ALKBH5, ALX4, ALYREF, APEX1, APLF, APTX, BAZ1B, BAZ2A, BCLAF1, BCLAF3, BHLHA15, BLZF1, BPTF, BRIX1, C19orf47, C2orf42, C5orf24, CALR, CASC3, CBX1, CBX2, CBX4, CCDC137, CCDC59, CCNT1, CCT8, CEBPB, CEBPG, CECR2, CENPC, CFL1, CHD1, CHD1L, CHD2, CHD4, CHD7, CHD9, CHERP, CHTOP, CIRBP, CLTC, CTCF, DAG1, DCLRE1A, DDX18, DDX21, DDX23, DDX24, DDX5, DDX50, DEK, DHX15, DHX57, DHX9, DIDO1, DKC1, DLX1, DLX2, DNTTIP2, DPF2, DTX2, ELF2, EME1, ERH, ETV4, EWSR1, FBL, FEN1, FIP1L1, FLYWCH1, FOXC1, FOXJ3, FOXK2, FOXP1, FUS, FYTTD1, GAPDH, GAR1, GATA2, GATA6, GNAQ, GTF2I, H2AX, H2BC21, HASPIN, HLTF, HMGA1, HMGA2, HMGB2, HMGB3, HNRNPA0, HNRNPAB, HNRNPD, HNRNPL, HNRNPR, HNRNPU, HNRNPUL1, HNRNPUL2, HOXA10, HOXA9, HOXB4, HOXB6, HOXB7, HOXD13, HOXD8, HSP90AA1, ILF3, JUND, KIF20A, KIF22, KLF12, KLF16, KLF3, KLF4, KRT1, KRT10, KRT71, KRT9, KYAT3, LCOR, LDHB, LEF1, LEO1, LIG1, LIG3, LLPH, MACROH2A1, MACROH2A2, MAZ, MBD1, MECOM, MECP2, MIDEAS, MKI67, MNX1, MPHOSPH8, MYH10, MYNN, NACAD, NACC1, NCAPH, NCBP3, NFIC, NFIX, NONO, NSD1, NSD2, NUCKS1, NUCLEOLIN, NUMA1, NUSAP1, NXF1, ORC1, PARP1, PBX1, PBX3, PCF11, PCNA, PDS5A, PHC2, PHF14, PHF6, PHLDA1, PLAGL2, POLB, POLDIP3, POLR1A, POLR2A, POP1, POU2F1, PPHLN1, PPP1R10, PRDM15, PRICKLE3, PRPF40A, PRR12, PRRC2A, PRRC2C, PRRX2, PRSS3, PSIP1, RAD21, RAI1, RBM27, RBM28, RBM33, RBMX, RBMXL2, RCC1, RCC2, RFC1, RIPOR2, RNF114, RPL18A, RPL23A, RPL24, RPL27A, RPL8, RPS19BP1, RRS1, RUNX1, RUSC2, SACK1H, SAFB2, SALL1, SCAF11, SDE2, SERPINC1, SET, SF3A2, SFPQ, SLC25A43, SLC30A5, SLC30A7, SLTM, SMARCA5, SMC1A, SMC3, SMC4, SMC6, SNRNP70, SOX4, SOX9, SPTY2D1, SRBD1, SSRP1, SUB1, SUPT16H, SUPT5H, SUPT6H, SYNCRIP, TAF15, TAF2, TCF20, TCF7L2, TDP1, TDRD3, TEAD1, TGIF1, THRAP3, TIMELESS, TM9SF4, TOP1, TOP2A, TOP2B, TRIP12, TSLIG3A, TTF1, TTN, TTR, TUBA1C, TXN, UBE2V2, UBTF, UHRF1, UPF3B, USP34, UTP23, VEZF1, VIRMA, WDR33, WDR46, WIZ, XPC, XRCC1, XRCC6, YBX3, YLPM1, YTHDC1, YY1, ZBTB10, ZBTB33, ZBTB41, ZC3H13, ZC3H14, ZC3H3, ZCCHC7, ZFP62, ZFX, ZIC2, ZIC3, ZNF106, ZNF146, ZNF148, ZNF174, ZNF189, ZNF280C, ZNF281, ZNF362, ZNF384, ZNF48, ZNF512, ZNF512B, ZNF579, ZNF594, ZNF618, ZNF638, ZNF646, ZNF740, ZNF768, ZNF770, ZNF800

Column: supp_jcb.201402114_JCB_201402114_TableS1.xlsx-List_of_analyzed_proteins-Known_RNA_granule_proteins_Kato_2012; supp_jcb.201402114_JCB_201402114_TableS2.xlsx-List_of_Analyzed_Proteins-Known_RNA_granule_proteins_Kato_2012
Caption: Supplemental Material
Genes (125): ACE, AGO2, AKAP9, AMBP, APOBEC3G, ATP2C1, ATXN2, BRF1, CALR, CAPRIN1, CASC3, CCAR1, CCR4, CELF1, CELF2, CIRBP, CLASP2, CNOT8, CPEB1, CYFIP2, DAZAP2, DCP2, DDX1, DDX39B, DDX3X, DDX5, DDX6, DHX36, DHX9, DNAI1, EDC3, EIF3A, EIF4A1, EIF4A2, EIF4G1, ELAVL1, ELAVL4, ETF1, EWSR1, FASTK, FMR1, FUS, FXR1, FXR2, G3BP2, GBP2, GRB7, HBS1L, HNRNPA0, HNRNPA1, HNRNPA3, HNRNPAB, HNRNPC, HNRNPD, HNRNPH1, HNRNPK, HNRNPL, HNRNPM, HNRNPR, HSPA8, HSPB1, HTT, IGF2BP1, ILF2, ILF3, IPO8, IPPK, KHDRBS1, KHSRP, KLC1, LIN28A, LSM1, LSM14A, MATR3, MSI1, NONO, NPM1, NRP1, NUCLEOLIN, NXF1, PABPC1, PCBP2, PLEC, PRKRA, PSD3, PSPC1, PTK2, PTTG1, PUM1, PUM2, PURA, RACK1, RBM3, RBM42, RC3H1, RPL3, RPS6KA3, RTCA, SAMD4A, SERBP1, SFPQ, SLC36A1, SMN1, SPATS2L, STAU1, SYNCRIP, TAF15, TARDBP, TDRD3, TIA1, TIAL1, TNRC6A, TNRC6B, TRAF2, TRIM2, TRIM3, UPF1, UPF2, UPF3A, USP6, VCP, XRN1, YBX1, ZBP1, ZFP36

Column: supp_jcb.201402114_JCB_201402114_TableS2.xlsx-List_of_Analyzed_Proteins-Krietsch_2012_Characterized_PAR_binders
Caption: Supplemental Material
Genes (58): AIFM1, APLF, APTX, ATM, AURKAIP1, BMI1, BUB3, CBX4, CDKN1A, CENPA, CENPB, CHD1L, CHD4, CHFR, CTCF, DEK, DFFB, DNMT1, ERCC6, FEN1, G3BP1, H2BC21, H3-4, HKDC1, HNRNPA1, HSF1, IKBKG, LIG3, MACROD1, MACROH2A1, MARCKS, MRE11, MSH6, MTA1, MVP, NBN, NCAPD2, NFKB2, NMNAT1, NONO, NOS2, PCGF2, PIAS4, POLE, PRKDC, RBMX, RNF146, SRSF1, TERT, TOP1, TOP2A, TOP2B, TP53, WRN, XPA, XPC, XRCC1, XRCC6
